Paper: PMC7612475 (part 1 of 2)
Gene lists read by software from the paper's tables and supplementary files (Rummagene). Names were converted to human gene symbols, whatever the organism studied; row order is not kept.

Column: can-21-1843_supplementary_table_1_suppst1.xlsx-A3SS-geneName
Caption: Click here for additional data file
Genes (381): CRYZL1 PDAP1 PDHB MTO1 LETM2 KATNB1 HNRNPR CDK11A ODF2 STAU1 SMARCA4 PICALM RANBP10 RSRC2 CCS AKT2 FUBP1 KIF1B CAPRIN2 TPGS2 IMPDH1 CIRBP NUP62 SDF4 RPS2 NCOR2 MCM2 ZNF76 FOXP4 THOC1 TPR GATD1 RBM6 TCEA1 BABAM1 MRPS11 SMNDC1 ICE2 PABIR2 ILF3 RNF111 STX10 HCFC1 NR4A2 KLC1 NOP16 LTBP1 RNF31 CNTROB BRPF3 ZNF346 MBIP TNIP1 IL15RA WDR45B DHDDS ZBTB17 PCGF3 SLC35H1 SKIC2 BIRC5 ZNF286A GTF2A2 GPS1 TRIM37 RCCD1 TANGO2 PEAK1 PXN PSIP1 EIF4B FMR1 CSE1L SULT1A4 RIC8A EI24 SRA1 KIF20B MRPL58 TAF1D SMARCAD1 DDX56 NFYC TMX2 FN1 NPEPPS RPS15 CHFR CHD4 CARS1 KDM1A RALGAPB ERCC3 TOE1 TRIM66 PHF20L1 SP100 KCTD9 PDCD2 PQBP1 THOC2 KAT5 HSP90AB1 RSRP1 INTS11 MUTYH KLC2 CELF2 WASHC4 ISYNA1 EXOSC9 PIH1D1 CIZ1 BCOR SF1 ERBB2 RABGGTA SEPTIN2 APRT PAF1 ADSL RTCA ALG9 PTBP1 METTL17 AHCYL1 ATXN7L3 MLST8 EIF4A2 PRRC2C MYL6 CLK3 CCDC136 CUX1 SREK1 XRCC3 SACM1L SKIC8 EPB41 SULT1A3 MGRN1 PHTF1 ISOC2 WDR75 DYRK1A EIF3B CNOT3 CHCHD10 TEX2 RPL15 IMMT BAZ2B CDC37 CHD2 TMEM62 UROD SERF2 LAPTM4B CASP8 SH2D3A TNNT1 CDC27 COPA BCLAF1 CDADC1 RPS15A SNX5 PHC3 PAM16 EIF3I ARNT IDH3A COMMD3 TRIM33 RBM33 SEC62 ZC3H11A TCF7L2 TMEM41B PILRB FDXR ELAC1 WDR26 TAF1A ANKHD1 ZUP1 TPT1 USP19 HOOK2 DDX41 MIB2 AGTRAP PIF1 RPS9 DHX29 TCF20 NAP1L4 ODC1 PABPC1L TNPO2 CIB1 AKAP8L ABCB7 CLDND1 TRMT44 CPNE1 ZNF195 TRIQK XPO5 RMP64 HLTF TMEM214 HDAC4 WDR48 SETD5 PSMC5 TSLIG1 USP39 SLC43A3 USP48 LYPLAL1 TRMT2A HNRNPH1 GIT2 SEC14L1 PRAME ACAD10 HNRNPC ENY2 PPP6R3 IGF2BP2 SEL1L SETD6 DLD BRD8 GHDC POLK ANKRD42 MARCHF6 ATP5MC2 MMS19 CEP76 HMGN1 COPS3 STK36 AGTPBP1 ZBTB49 PTOV1 CC2D1B GPSM2 CDCA7 CASC3 SUPT20H FNBP1 ATP5PO DCTN1 PUM1 PTPRH MIEF1 ADA B4GALT3 SAAL1 MECOM APTX UBR5 ASNS COMMD4 ZNF561 CTNNB1 RFC2 SDAD1 HIPK2 RPL22L1 TOP3B DRC4 BSDC1 NCAPH EIF4G1 TRAPPC2L PPP4C GTF2H3 SRSF5 BRD9 PTBP2 RBBP7 PSMA6 WSB1 RBMX WDTC1 PRPF3 LRBA HMG20B ILK RPLP0 CLASRP TASOR LEF1 SLC35B1 PFDN5 QKI YY1AP1 MPDU1 RNF216 MITF BAP1 POLD2 EHMT1 PARP2 HOXB3 CAPZA2 MOV10 NOC2L SCYL1 NUP214 CERS2 PSME2 ZMYND8 RPL27A MEF2C ARHGAP11A MTRF1L AUP1 CAMTA2 UXS1 BAZ2A RPL3 DCAF11 PCBP2 ARF4 HMGN5 SART3 NACA COMT DHX35 ANK1 EMC1 TAF1C PABPC1 METAP2 TSGA10 MSTO1 MED6 MAP2K7 SCAF11 TRMT10B NASP PPP1R21 PKP4 MINK1 NABP1 ITGB1BP1 SLC37A3 CENPV PRKCSH PUS7 FAM3A CEP97 MAPK14 IL33R CCAR1 GCDH CRTC2 HNRNPUL1 RBM26 GPHRB METTL15 SLC43A1 PRR13 DNAJC21 TUT4 ZNF124 MAPK9 MIPOL1 WHAMM ANAPC15 GLYR1 OFD1 ERVK3-1 ATP7B SUPT7L SEPTIN6

Column: can-21-1843_supplementary_table_1_suppst1.xlsx-A3SS-symbol
Caption: Click here for additional data file
Genes (381): USP39 HCFC1 OFD1 BRD8 SEC14L1 GPHRB TSLIG1 SDF4 RFC2 KLC1 ALG9 KATNB1 MIPOL1 TCEA1 RBM33 DYRK1A ILK CDADC1 THOC2 IGF2BP2 SMNDC1 PSME2 TMEM41B SEPTIN6 KCTD9 ACAD10 PCBP2 TOP3B BAZ2B PSMC5 STAU1 SMARCAD1 MAPK14 IL15RA KDM1A IMPDH1 PTBP2 ZNF76 WDR45B SLC43A1 WDR48 MRPL58 CDCA7 CHD2 HNRNPUL1 GIT2 ANKRD42 TEX2 CHD4 MBIP NAP1L4 FOXP4 ARHGAP11A SNX5 CUX1 PTOV1 SRA1 RPS2 PEAK1 PDAP1 DCTN1 ZNF561 CEP76 FN1 DCAF11 PHC3 TSGA10 NPEPPS TRMT10B COMT YY1AP1 RPL22L1 RBM26 HMG20B DDX56 SCAF11 ISYNA1 HNRNPC ASNS DRC4 WHAMM CDC27 BRPF3 MIB2 TRIM66 TMEM214 MTRF1L QKI AGTPBP1 CRYZL1 BABAM1 CAMTA2 AUP1 SETD5 TPR ZNF124 XRCC3 ZNF195 BCOR GCDH ANAPC15 NASP ZMYND8 PUS7 CNOT3 TRIM37 RTCA ZNF346 PPP4C AKAP8L UXS1 SP100 GTF2H3 SLC35B1 COMMD3 PQBP1 PABPC1L EIF3B SKIC8 DHX35 RPLP0 EIF3I RPL15 MPDU1 CDK11A DLD IDH3A SEL1L CCAR1 SLC35H1 ELAC1 CNTROB AKT2 ARF4 ARNT SERF2 GPS1 RPS15 MEF2C XPO5 PHTF1 MOV10 NFYC PRKCSH CAPZA2 ICE2 SART3 TAF1C RPL27A CCDC136 NCAPH IMMT SCYL1 CERS2 KIF20B LEF1 CIB1 BSDC1 CCS GHDC ABCB7 TRIM33 ZC3H11A EPB41 CLDND1 TCF7L2 AHCYL1 STK36 MIEF1 PRPF3 NUP62 CAPRIN2 PSIP1 RPL3 NOP16 NUP214 CENPV MAPK9 CDC37 ODF2 EMC1 HLTF BAZ2A KLC2 TMX2 ZBTB49 CELF2 SUPT20H CHCHD10 SLC37A3 PABIR2 CLK3 DDX41 PARP2 HNRNPH1 POLK ANK1 SEC62 NOC2L PABPC1 TRMT2A ERBB2 TAF1A POLD2 SAAL1 TNIP1 PCGF3 SLC43A3 MLST8 USP19 KIF1B HIPK2 DNAJC21 RPS9 METTL15 APRT RPS15A PSMA6 HMGN1 GTF2A2 FDXR GPSM2 FUBP1 TAF1D HOOK2 UBR5 PIH1D1 FAM3A GLYR1 SACM1L CHFR PHF20L1 MINK1 SULT1A3 PPP1R21 CSE1L PIF1 PPP6R3 RCCD1 INTS11 RIC8A CIRBP RALGAPB SKIC2 SUPT7L COPS3 NR4A2 TPGS2 PRAME CTNNB1 ATXN7L3 BCLAF1 EIF4G1 PXN ISOC2 ERCC3 ZUP1 GATD1 RMP64 WDTC1 HNRNPR USP48 ZNF286A CIZ1 TMEM62 RSRP1 STX10 TASOR WSB1 ATP5MC2 TOE1 TNPO2 NCOR2 RNF111 WASHC4 MARCHF6 SREK1 ITGB1BP1 MYL6 MECOM PTPRH UROD SMARCA4 PAF1 PRR13 THOC1 KAT5 TUT4 DHDDS MMS19 NACA EIF4A2 TRIQK CASC3 RNF31 PICALM APTX EXOSC9 TNNT1 TPT1 LRBA ENY2 EIF4B TRMT44 HDAC4 TANGO2 TBC1D7 SDAD1 DHX29 CLASRP PFDN5 RNF216 WDR26 METAP2 MTO1 BIRC5 ATP7B EI24 MITF ATP5PO HOXB3 TRAPPC2L MED6 ERVK3-1 PILRB ILF3 MSTO1 CEP97 NABP1 LTBP1 CC2D1B RBM6 CRTC2 FMR1 PDHB ODC1 ANKHD1 RBMX CASP8 MCM2 RBBP7 SETD6 SULT1A4 LYPLAL1 FNBP1 EHMT1 TCF20 LETM2 SRSF5 MAP2K7 PTBP1 B4GALT3 LAPTM4B ZBTB17 COPA MRPS11 PDCD2 MUTYH ADSL PAM16 METTL17 SF1 BAP1 HMGN5 AGTRAP RSRC2 WDR75 RABGGTA COMMD4 RANBP10 CARS1 PKP4 PUM1 HSP90AB1 PRRC2C BRD9 IL33R SH2D3A MGRN1 CPNE1 ADA

Column: can-21-1843_supplementary_table_1_suppst1.xlsx-SE-geneName
Caption: Click here for additional data file
Genes (2030): FHAD1 PTPRC TTLL11 NPEPPS PWP2 CCM2 ERCC8 MRRF AURKB IGSF3 USP25 RAPGEF1 CELF2 ADNP STX16 ZDHHC7 ANKRD13D TYW3 RALY PRP4K ZNF678 CDK11B ANLN EXOSC9 RDH11 ARMC8 BCAS3 CLSPN POMT1 TLK1 TAF1C RPF2 MTFR1L ETF1 ARRB1 TRAPPC12 LIPH MAP2K4 PARL UBE2G1 CKAP5 POLR3D E2F6 FNBP1 SNX19 TPRKB COX18 CHCHD7 LMNB1 P2RX4 TRNAU1AP RAD51D LRSAM1 VPS8 UPF3B MRC2 TMEM263 NCBP3 CCSER2 ZNF286A ZNG1B KIF3A ITGB1 NEMP1 GUSB CHD2 SSX2IP GSTK1 VPS53 DBNL NDUFAF5 HPS5 TECR IRAK1 ZNF765 UTP15 SMARCA4 USP53 MICU1 HECTD1 SEH1L HMGXB4 STXBP2 SLC38A9 VARS2 SLC35B2 WASF1 APAF1 ZNF521 UBXN4 TXNL1 IFT46 DAP3 SUGCT TAOK3 INTS3 NBPF15 NUP85 UEVLD SF3B1 PDCD6IP PDPR PIKFYVE ZFPL1 GPR108 CALCOCO2 PRR3 ARGLU1 RPS6KC1 NVL SLC50A1 IKBKB COPB2 RESF1 INTS8 CLYBL PABIR2 DNALI1 ZNF711 MDC1 AMDHD2 PKD1 NFIC PCYT2 GRB10 RDM1 DDX49 PUS3 CLASRP TEX264 ZNF655 CAPN10 YME1L1 DST SHLD2 MNAT1 MCRIP2 INSIG2 ELMO2 RABL2B TTC23 SEC11A GOLGA4 U2SURP TMEM117 HIVEP1 PQBP1 GPATCH8 NFYA RNF185 ACADVL ARPC4 KRIT1 TFAM PNN USP15 UQCRC2 ATP6V1E1 RAP1A TFIP11 TUBGCP4 ADD1 MAPK9 GABRA2 ADSL HFM1 PHLPP2 ARIH2 PPP2R2D NR1H2 SNRNP70 ARL6IP6 EIF4G3 BAIAP2 NAE1 HPCAL1 XPNPEP1 EFCAB14 SAP30L BAG1 MRPL42 TMEM248 SEC16A VPS29 TASOR ACE NOB1 MKNK2 CDC45 MAP4K3 CYRIB ZC3H18 HNRNPC B4GALT4 NFYC ATF2 RFFL KIFAP3 CUTC ODF2 OSGEPL1 IFT81 SLC39A9 ACSL3 CCNB1IP1 PDCD4 CDK2 TRIM27 HMBS SGF29 TREX2 CARS1 ELOVL5 RPL30 IKZF1 SENP6 MOSPD3 TCP1 EYA3 PMM2 NR2C2 ITPA ZNF561 ZNF346 UTP6 KANSL2 BARD1 SELENON ATP8B1 FAM13A CLEC16A PRDX2 LATS1 EI24 MORF4L1 CEP192 RUFY2 GK TLE2 ARHGAP9 PDCD7 TMEM126B UMPS FGD4 NARS1 SLMAP APLP2 CTNND1 SLC43A1 DMXL1 REV3L GARS1 PPIL2 PIP4K2C FKTN ZNF138 STAG1 OTUD6B TCF25 HSD17B4 EFCAB13 PSMC3 RWDD2B MIB2 CEP104 ODF2L CD3D SMPD4 AMBRA1 SMARCB1 BRD9 POLR1H NCAPD3 PMS1 FNTA RABGGTB APEH POLR1C ANK1 DENND5A HDAC7 DERA MEIS2 RAD54B SH3BP5L LDLR FEZ2 ANKMY2 DLD ZMYND8 BTN2A2 MMAB SLC25A17 CIAO2A ZNF384 ATAD3B STIM1 AASDH MTRF1 FOXJ3 C2CD5 RNF217 PHF20L1 GNE PRKAG1 SH3GLB1 CHP1 WDR73 SGMS1 KLHL2 STAT6 AP3S2 SLC30A6 ACP1 PDLIM7 NUSAP1 UMAD1 TM7SF2 STYXL1 NUP42 USP7 PAXIP1 ITCH UAP1 SMN1 LRRFIP2 DET1 MAGOHB PDE4DIP ESCO1 SNRPB SETD5 HDAC8 RAB11FIP2 TMEM201 ATP6V1D RPGR NEIL2 ENOSF1 SNX5 VDAC2 RBM5 LHPP VPS4B PPWD1 AP1G1 DYNC1I2 ADCY9 RASGRP1 TATDN1 SAP30BP MYEF2 SNAP23 RPE MPV17 PTCD2 GKAP1 COCH MVD GLMP MBD5 OPA1 AHI1 USP33 KPNA4 SP3 AKR7A2 ARPC1B GABARAPL1 FGFR1 TCOF1 EIF4G2 NEMF ATAT1 ZYX NCAPG2 MAP4 MBD1 KRI1 CARD8 STXBP5 ST3GAL3 DDX19A USP8 SDR39U1 POU2F1 LARP1 INO80 PPARGC1B EPC1 TP53INP1 N4BP2L2 TRMT1 BRCA1 SLC66A1 TSC1 SMUG1 YPEL5 TBC1D15 KLHL8 ZMYM2 PLEKHM2 EED EIF3M ANXA11 TTLL5 BMP1 SEC24B TMEM38B SMARCA1 TANGO2 IARS1 CAMK2G MFSD8 NUP62CL PITPNB RNF14 FAM234A MRPL52 PACRGL INTS9 DTX2 SPDL1 D2HGDH INTS4 GPBP1 CEP290 GCFC2 AP4E1 PRIMPOL GNPTG UBE3C DHX34 CHEK1 SPOP CCNL1 PSAP SETD2 PHF21A ZMYM3 UQCC1 RPL22 ATP11C PROSER1 TMEM260 SOS1 SNCA CAPN7 NKTR DDX55 TPTE LYPLA1 RPAIN DNAH14 SLC11A2 PPT2 DECR1 MSL3 HAUS7 RNF41 BBOF1 ZNG1C EEF1B2 CTNNA1 SEC11C FANCC FYN PODXL MORF4L2 RALGDS TIMM50 SS18 ASIC1 NUP35 ACAA1 BROX RSRC2 RALB EIF4B RUNDC1 CSNK2A1 CENPX FMNL3 ASAH2 SUOX EIF6 ARRB2 HNRNPM KCTD20 LRPPRC SARS2 ANKRD10 CCP110 RPS19BP1 MKS1 EPRS1 BTF3 SUPT16H NT5C2 MGRN1 SGK3 PCGF3 PTK7 NBAS DAG1 MTMR2 MRS2 RLIM R3HDM1 RASSF3 NBPF9 CHD3 PLEKHA4 ECHDC1 PHOSPHO2 MTNAP1 MANBA LEF1 GTPBP8 IFNGR1 VRK2 DHRS7B GPHN ZBTB37 SLC20A1 APOBEC3B POLDIP3 CLNS1A ANKRD17 NQO2 ESD RAD17 PGLS GADD45A LARP1B KDM5C NEDD8-MDP1 CKLF GALM PHF10 ST6GALNAC1 QKI CDC42BPA FAM76B MIF4GD AGO2 CCDC125 TRAPPC2L HMMR LARP4 MUTYH SLC37A3 ELAPOR2 TFDP2 TSFM U2AF1 HNRNPDL KYAT3 IFT20 RBM25 THRB NAV2 SRPK1 UBE4B DEK TBL1XR1 HERC4 TLK2 EEA1 TTC8 ISYNA1 TPD52L1 TYW1B CUL2 ZFYVE19 HDHD2 CAST DENND4C SSBP1 COPS5 TNFRSF1B VEZT ARHGEF1 NR2C1 SLC38A10 MLH1 DGUOK SLC37A4 NONO PTER TBCA ASCC2 CCDC91 THAP6 NPIPB12 DEPDC5 CEP162 TTC28 FLACC1 TARS2 TSLIG3A STRN REXO2 CDK11A TRMT10B NEK1 CBLL1 NAA15 MYH10 CDC27 IRF1 PRDM2 PLA2G6 EFTUD2 ETFA BCL9L ABHD14B DHFR NFE2L1 NSD2 POMP WDR59 TP53BP1 RNF10 CCDC57 AHCTF1 ARHGEF39 MYO6 SH2D3A TMEM237 QTRT2 CALCOCO1 UROD MTX2 ZNF160 ACOT9 SAAL1 LIN54 GOLGA2 PKN2 NANS CPT1B BCKDK BICDL1 MXI1 CDC42BPB BCAT2 STAU2 LRP8 NPIPA9 SON FAM13B CARS2 ATRX PARP6 SUPT20H PPP6R3 NISCH ITGB1BP1 MVK SUN1 FOXM1 RMP64 NOAZFP SIPA1L1 TMEM116 EIF2A GTF2I RANBP17 BBS4 ATXN2 TMEM50B SLC25A36 GGA3 PGM3 SIRT5 HDGF CNOT8 CRBN EHBP1 TRIM33 DDR1 NUDT13 RNF38 ZNF451 RNF34 PTGER3 POP5 SLC41A3 DARS1 RFC1 STAT1 NADSYN1 AKAP8L GALK2 SIRT3 ZFYVE9 TFPI DNAJC8 SEPTIN2 CBS SF3B2 MPHOSPH9 ATF7IP2 LCLAT1 AACS TTLL3 MTRF1L RAB4B ATL2 ARID2 PCCA ECT2 ASCC1 TMEM258 HJURP SPAG5 TCAIM FAM86B1 NRDC FIP1L1 YAF2 GYPB CEP95 PLOD3 PTGES2 WNT5B FASTKD1 FNIP1 ATP6V1H HNRNPA2B1 FAM193A ICE2 DISC1 KIF5B BMAL1 APRT SCRIB PHF8 SREK1 CCNDBP1 MOK CCAR1 STIM2 SRRM1 POGLUT3 ZEB2 ZSCAN31 WASHC2C LRRCC1 UBR4 NAP1L1 LAS1L RSRP1 ST7 DPP9 OXNAD1 MRPS35 SLC35A2 CHORDC1 DNPEP RHOA KATNA1 MYL6 ZNF692 ANXA2 DCBLD1 HELLS TP53BP2 NUCB2 MPPE1 IFT122 COPS7B PUM1 HMGN1 CYB5R1 PPIE SKAP2 CC2D1A ABCA7 PRORP SF1 EMC8 SRSF7 ABHD18 EVI5 FRS2 NPIPB5 MTMR14 BBIP1 RNF40 AGPAT4 EIF2AK2 THOC5 TMEM267 SYNRG ACOT8 LCMT1 GLYR1 HDAC10 UIMC1 NUBP2 ATAD3A TBC1D23 ABCD4 NABP1 URI1 ZNF322 SERAC1 ZNF266 COPE EPB41 CCDC66 SERHL2 RELL2 GTF2E1 DSN1 IGF2BP2 TRAPPC10 CCNL2 LZTFL1 ELOVL1 IP6K2 TPP2 FAM222B DYNC1H1 PLEKHB2 BTN2A1 VPS26C ARF3 PTPN7 GAK IFT80 USP16 ALG5 CORO1C CPAP TKT BRD8 NEDD4L DLG4 ADRM1 ARL1 CCDC47 XPA ZC3H8 INCENP BAG6 PARG SLC25A16 ZFAND2B BTRC RELA SUMF2 HPS1 C6orf52 PIK3CB MAN2C1 TRAFD1 DDX52 SRSF11 LRRC28 ZNF772 MMS22L APEX2 ST7L WARS1 MAP1LC3B PBXIP1 NAA16 RAD18 SMPD1 THOC2 ADAM15 RDH13 PPP1R12B NDUFS4 CLK2 SLC12A6 RAB28 USP37 TTC3 KATNIP TIAL1 RAB5B RIMKLB PPFIBP1 HNRNPH3 INPP5K EEF2KMT NQO1 SRSF3 MRPL9 TNIK SRP14 FMR1 ZNF638 INTS13 LTO1 TRDMT1 CHD9 IRF7 ZNF195 MAEA DAPP1 DLG2 COLEC11 GDI2 MEF2A ZNF839 AFMID ZNG1E SGSH EML4 CALM2 PRPF3 NRIP3 DPM1 TJAP1 SAT1 IRF3 SLC16A4 RANBP3 PRKRA PPOX RBFOX2 EIF3J CTSH PTP4A2 UBE2L3 SLC2A11 E2F4 WDR26 SDCCAG8 ESPL1 RHOH SSR2 RGS6 UBE2Q2 GOPC HSP90B1 ASPH CDC25C MACROH2A1 SLC12A4 ACBD4 NICN1 ZNF546 MRNIP LIG1 NUTF2 ZNF695 ZFX SLC25A32 ANKMY1 STK38L HELQ PIH1D1 IQCK RALGPS2 HIKESHI BRD10 QTMAN SCMH1 CNOT2 PPIH P4HB OFD1 ELMOD3 SAE1 MIB1 LOC102723996 GTF3C5 DENND1B GSTZ1 SLAIN2 LUC7L DEF8 MTMR1 CALU SRSF2 HDLBP PPCDC PRKRIP1 RBBP8 AFDN WAC PLEKHA3 BCAP29 ERO1A TMEM150A RIPOR1 VAPB CYP3A5 ARHGAP17 RACK1 WDPCP RAD52 TRMT11 CUX1 STRBP NTRK1 JKAMP MEIOB REV1 NBEAL2 AGBL5 DCAF11 ITPR2 METAP2 SCLT1 ATXN3 NAV1 HRAS CLHC1 PEX5 SPATA22 FDFT1 P3H1 TXNL4A SANBR PHB1 YARS1 FYTTD1 TRIP12 SLC25A26 STRN4 ZNG1F EZH2 SLC40A1 CIRBP DNM1L SMURF2 BRAF UPF3A ENOX2 SH2B1 ASAH2B UBR7 AFTPH CENPN MBIP PRMT2 NSMCE2 ACSS2 PLCL1 RIF1 MARK3 PPP4R1 TEAD4 BPTF TOGARAM1 NDUFAF1 VPS13B HLCS FBXO16 CEP20 RAB6A RPL13A NUP155 UBQLN1 IP6K1 BCL2L12 XPNPEP3 VPS50 ARHGAP28 IDE RABL3 P2RX6 TDP1 TMCC1 SLC35D2 ARHGEF12 ZNF608 LSM2 SCYL3 PBX1 CEP78 RFT1 METTL6 GCNT2 PIEZO1 RAP1B GMDS RAB27A DIAPH1 ANKRD11 RUNX1 SNX13 NAPRT NFATC3 DNAJB14 RBMS2 CTC1 EIF4A1 TMEM120B CD59 VPS41 PRDX5 KLHDC2 BET1 JPT2 RABGAP1 EFNA1 PHGDH CENPA MDM2 TMEM67 KAT6A CERT1 ZNF239 NEURL4 NUBP1 ATG4A MITD1 CEP131 OGFOD2 GTF2H3 SULT1A1 MR1 RMC1 IMPDH2 OS9 SCAI ASAH1 KIAA0753 KIF23 MAP4K4 SEPTIN7 ITGB3BP ATP5MK PTK2B NOL8 ADGRG6 FGGY CEMIP2 PPP2R1B POLM MTG2 ORAI2 TBL1X ZZEF1 SPOPL NSMF UBE3A MYLK3 CASP8 GTPBP10 IL10RA CTDP1 IRAK4 ATG4B ANXA3 CPSF7 PPP1CA RDX DPY19L3 DNMT3A TMEM62 SPIDR METAP1D NOTCH2 SMARCAD1 ELOVL6 TJP2 GGCT ATP5MF TRAF3 TRPV2 PBRM1 ZNF10 MAP7D1 FGF13 ANXA1 CDC14B DCUN1D4 DTNA KATNBL1 KIF15 OBSCN CARMIL2 AKAP8 CS TARS1 KIFC3 PUF60 SPAG9 NOP58 ZNF207 PMF1-BGLAP TMEM44 MAN2A2 BDP1 CSNK1A1 ANO10 RBM34 MXD3 TUFM TBC1D9B PRMT3 BSDC1 NMRAL1 FAM3A TSC22D2 HAUS1 RPS2 STAC3 UCHL5 CSPP1 GDAP1 RFC2 MAP3K3 NCOA1 UBXN11 GFI1B SPG7 SREBF1 RHCE RAB11FIP1 ZNF512 DCP1A LTA4H RABGEF1 DPY19L4 VAV1 ZNF250 ISOC2 ZNF496 VPS26A CHFR VIRMA FRYL NF1 CEP152 WBP2 TERF2 TSEN15 TAF15 CCDC61 WRAP73 PEAK1 POT1 CANT1 UGCG TCERG1 AATF CMC2 MELK MAGEA2 WASHC3 KIF13A FXR1 UGP2 FKBP1A FOXN3 NFYB CARM1 CEP63 UBE2D4 MYG1 NDUFA3 SLX1B ANXA6 ZGRF1 STX18 MISO1 SLC35A1 UBE2J2 ASPM SEC31B NME6 GABRE LOC102724594 DDX23 GUK1 MYO19 AAAS DCK SLC6A6 RTN4 COX10 CD46 DLST POLG DONSON LRRFIP1 RAD51C PTBP1 DDX39A PDCD10 NBEAL1 HDAC9 LETMD1 ABI1 ALDOA PSME4 EPB41L3 ANKHD1 RTCA UTP14A DICER1 ADGRE5 SIDT2 METTL15 ERMARD ANKRD44 UBE2F CPNE7 MPHOSPH8 BTBD10 SRPK2 GGT1 PKP4 USP54 CDK8 CDKL3 POLE2 SLC25A40 EBPL PNPLA4 BKGD DCAF6 LRCH4 CLASP1 VRK3 BRD4 PDCD11 DEPDC1 ICA1 SPIRE1 HNRNPUL1 WDR45B CYB5R2 UBXN7 EPB41L2 TIMM23B FANCL ARPP19 TSPAN32 GPHRB ZNF611 NDUFAF6 BACH2 LONRF3 MIIP MIEF1 TAMM41 WDR41 FMNL1 GDA NEDD1 SCAMP1 VASP ABL2 MFN1 BPNT2 PDXDC1 BIRC5 CDK7 R3HDM2 KIAA1328 ACSM3 SLC25A19 SLC35D4 RPL5 XRRA1 INIP TBXAS1 MAVS MRPL22 UBE2V2 PLOD2 RPL8 CCDC25 MON2 CDC25B MINDY3 MINK1 DLG1 SPATS2 RPL36A TXNRD1 ANKRD27 IMP4 EIF4H MICAL2 SFXN5 MACF1 YIPF1 ALS2 VEGFA NDUFS1 TMEM183A GSDMB FBXL5 MBD2 CSDE1 RAD50 WDR45 SPATS2L PSMB3 SEC22C CCDC117 NFAT5 RAB5IF MAPKAP1 RHOT1 AGTRAP ZSWIM7 GIPC1 SFI1 EZH1 ERC1 KPNA1 SLC25A14 THUMPD2 SLC20A2 AP2B1 GAPVD1 PCMTD1 MFSD12 ERCC6 ACYP1 KMT5B TMEM147 MGAT4B TSPAN18 HNRNPD FN1 SNRNP25 N4BP2 TPCN1 ADAM9 NARF MFF ACAD10 TERF1 RNF121 TOP6BL CDC42SE1 POU6F2 YY1AP1 ATP9B GLUL MRPL23 CERS5 MTERF4 HEMK2 LRR1 USE1 SUCLA2 POU6F1 STRN3 PTPN2 STX2 NUP50 STK26 PAXX ARL6 ATAD2B LRCH3 TESC CHPT1 FAM184A RPS15A MPDU1 DZIP3 SNX14 ST6GAL1 SLU7 SMAD5 RAP1GDS1 CNNM2 TMEM214 ANKRA2 NASP RICTOR PLD1 L3MBTL2 FNDC3A PXMP2 C5orf22 ANKRD6 RALGAPA1 SERPINF1 TRIP11 ARPC2 TOR1AIP1 SRP9 HARS1 NMU PCM1 GOLIM4 ARHGEF7 BTBD3 ZNG1A TPM1 APOO DOCK11 DHDDS CLTA RBCK1 MARK2 SKIC2 RGPD8 AKR1A1 EXOC1 RAD1 CCDC90B OTUD5 ALDH2 ZDHHC17 SMARCE1 JPT1 RPS10 CDK10 GCDH LRBA SEC31A PDE8A RPS9 RELCH ARHGAP6 UGGT1 MAST4 SLK ETV1 SUGP2 PRPF39 WDR27 ZNF232 CD84 SAXO6 ERLEC1 HSDL2 KIF9 FBXO38 MSL1 HUWE1 GABPB2 RBM15 RB1CC1 BCORL1 MTO1 MXD1 LAMA5 PHTF1 MIA2 PPP1R21 SIRT6 ARID1B TNK2 KMT2E TMEM273 TCF7L2 SLC35F5 EP400 FAM227B TIA1 POC1B TRIM11 DHX30 ANKLE2 GFM1 BPNT1 AIP TSPAN3 YBEY NMT2 DNAJC21 RPS24 MBNL2 AP3D1 SLC66A3 APOL2 PARK7 PNISR PSEN1 PSMD6 SAP130 DPH7 ECI2 NDFIP2 ZNF821 NCR1 STK25 SDHC SARS1 PHF1 ACTR1A RBM39 TOM1L1 BIRC6 LTBP1 DCTN1 SETD6 GATC PCMT1 INVS ZNF714 NFS1 GNPTAB BBS9 RBBP6 ARSK KPNB1 ZMIZ2 POTEE MYO18A IL2RG ZNF691 CTSB ARL16 TMEM39B ISY1 ZDHHC20 ARMC10 NUMA1 TARS3 OSBPL9 RASSF8 SAFB2 ELOC SUGT1 SUGP1 FRMD8 DENND1A CCHCR1 EXOC7 NPL TBC1D22A FAAP20 POLL USP39 TSPAN4 MMS19 MPI NT5C3B AIFM1 PLD3 HEXA MTA1 WDR19 NFATC2 L3MBTL3 EXOG GOLM2 FANCA HSF2 PIP4K2A EMSY ATG13 RNF146 SMN2 DNAJC10 REXO5 POLK APTX CASP2 RPS6KB1 PICALM NSDHL B4GALNT1 SENP1 IKZF3 UHRF2 PTGR1 PPP1R12A NFIX DYNC1LI2 CLTC TOP2B SLC67A2 FYRD1 TOR3A SOX5 ZBTB40 NECAP2 IFI27L1 SH3D19 BLOC1S6 NSFL1C SRRT WDR20 SIK3 RUBCN PACSIN3 RBMX DDB2 INTS7 DGCR6L LMNTD1 MSH5 RXYLT1 TARDBP PDCD6 HAUS2 EXO1 MYB SLC3A2 SOX6 NDUFAF7 ATG16L1 ACIN1 TMEM98 WIPF2 EPB41L1 KLRK1 ARMC6 CBFA2T2 ADGRL1 ZNF852 ENTR1 RPN2 PTBP2 ARK2N FBXO21 CREBBP PCSK6 BNIP1 R3HCC1L TSLIG1 DDX5 SELENOF DCTN2 CCNC MALT1 FAM120A OSBP2 ZZZ3 DDX46 FBXW11 TM2D1 DNMT3B MYCBP2 PIGN METTL26 ING3 PHF20 AKR1C2 AAMDC CAPRIN2 NME7 ZCCHC17 FLOT1 TVP23C PSMD2 PAK4 CSNK1D CREM MAP3K4 SRSF6 HNRNPL ELP2 AP1S3 MYLK DPY30 MRPL55 MID1 MUC1 CDCA7 RUSF1 ACAP2 CLK4 MED16 HIF1A MTHFSD AP4M1 TARBP1 USP24 ZC3H15 PARD3 KTN1 CEP350 RASSF5 TNNT1 ZNF212 STAU1 MADD PCBP2 DBF4B PPIL3 DCLRE1C RBM3 NPHP3 CPEB4 USO1 RPLP0 DOK3 NOSTRIN TCF3 SURF1 KIAA1958 TSG101 ZEB1 CRYZ AKT2 GIGYF2 NCOR1 PIGP MRPL58 ATP5PF SETD7 MIPOL1 HYOU1 GULP1 PUM2 NDUFA5 PHF12 FCHSD2 FSD1L SEMA7A CEP250 HNRNPAB VDAC3 TK2 UPRT WNK1 BUD23 ETHE1 GOLM1 STARD9 MCM3 NUMB ANGEL2 EIF4E THOC1 SNX17 SKIC8 FAM156A KANSL3 IKZF2 TNRC6B PPFIA1 NUDT2 MAPK12 COX7B RCC1 COMMD4 AP3M2 BMP2K TRIM35 LDAH YLPM1 MCCC2 DEPDC4 SYNGR2 NOL10 BAZ2B PTK2 CENPK KDM5B IDS NINL UBXN2B CNOT9 TCF12 CELF1 GPS1 EIF3L ZNF778 CYP20A1 PTCD3 MAGI3 CERS4 LSR MDM4 TXN BCL2L11 USP28 METTL3 NT5C3A USP45 JMJD7-PLA2G4B AASDHPPT TUBD1 CRTC2 METTL22 SERGEF FUBP1 PSMA4 RHOC MID1IP1 AMPD2 APBB2 KSR1 HNRNPLL NUBPL GIT2 KLC1 ATP6AP2 SMC6 DGKH FAM91A1 CSNK1E XPO4 CYBC1 PPP2R2A RSRC1 NAT9 DIAPH3 HMBOX1 RMDN1 SLC29A1 ADD3 DDX27 SUSD1 PHYKPL MUC15 SCLY SAT2 PGAP2 EWSR1 TSLIG3C G3BP2 BLVRB PAN3 WDR31 PRMT7 NEK4 GLA ZNF133 ZC3H14 BABAM2 INTS11 SLC9D1 TSN ATG12 DPH5 MIER1 MBNL1 AKIRIN1 NSL1 BBX TIMM17B CHCHD6 HACE1 GALC PPIP5K2 ASCC3 SLC38A6 SMG7 DIS3L2 KIAA0513 DDX11 PRKCQ IL15RA PSMA6 POTEF TMTC4 RCSD1 GNB1 SH3BP5 TXNDC16 RAD54L YTHDF3 ANKRD50 TCEA1 NUP153 TRA2A ASTE1 MAP3K7 CHST10 UGGT2 ZFYVE28 ZYG11A ARV1 MRPL48 USP10 PHPT1 NAA25 TMED5 CEP83 ESYT2 FBXO22 MECR SGO1 SLC7A11 MAX EIF2B3 BTG3 ADA TMEM161B SREBF2 TVP23C-CDRT4 TRIM37 NDRG2 MTRR NPRL3 TMPO EIF3H MVB12A HPS4 PCK2 HSF4 SLC9B2 PHACTR4 RAD51AP1 RNFT1 DTYMK OXR1 MAZ DIPK1A YEATS4 BMAL2 MICAL3 CTCFL C11orf65 SORBS1 PARPBP LYRM1 DMTF1 C1orf52 ARHGAP12 CPSF6 MED15 PIGG LMAN2L AURKA NCOA7 TCTN1 NUP160 IL10RB SKP1 PFDN5 RBM26 TBC1D5 RBM23 BCLAF1 ARNT
